Paper: PMC5034750
Gene lists read by software from the paper's tables and supplementary files (Rummagene). Names were converted to human gene symbols, whatever the organism studied; row order is not kept.

Column: MNFR-59-1735-s003.xlsx-MA-DEG_CVDs-Gene_abbreviation
Caption: Table S3  Click here for additional data file
Genes (29): ICAM1, GSTM1, CYLD, ITGA4, CXADR, CYTIP, CYBB, PAK1, SOX18, SYK, DSP, CD53, TFRC, APLNR, VCAM1, KCNN4, ABCB1, MXD1, DPP4, DGKA, ID1, ACE2, CHD7, RAMP2, IRF8, BIRC3, LRRK2, FYB1, PIK3CG
